Paper: PMC9796674
Source: Rummagene, which extracts columns of genes from supplementary tables. Genes are given as human symbols even where the study used another organism, and not in the table's order.

Column: MDS-37-2139-s007.docx-3-Gene
Caption: among other SLC6 transporters (Fig. S1B). The variant is known to genomic databases (Table **S4**)  Appendix S1 Supporting Information  Click here for additional data file
Genes (5): AGTR1 EXOSC2 MED27 MPPE1 SLC6A7
